Paper: PMC5738456
Source: Rummagene, which extracts columns of genes from supplementary tables. Genes are given as human symbols even where the study used another organism, and not in the table's order.

Column: main.nxml--Gene_name
Caption: based on the fold-change in HFD condition compared with control chow at week 12 (**Supplementary Table 2**)  All 232 Genes Included in the Molecular Fibrosis Signature Correlated With the Onset of Fibrosis and Their Ranking Based on the Calculated Composite ScoresSERPINE1CCL2COL1A1THBS1CXCL10CCR2CD14IL1RNTNCSMPD3PLAUCOL3A1APOA4MMP12ACECOL1A2TLR4ITGAXVCANCLEC7ACOL6A3PIK3CGVIMEGR2CD36TNFAIP3TREM2COL4A2INPP5DCCDC3KLF6DEFB1CD48NR4A3ENPP2APPTAGLNSTAP1LSP1FBN1APOC2CCND1SYNJ2GPR12CTSSMAFFCYGBCOL4A1F2RPTPRCNUPR1TBXAS1UNC5BENTPD1DUSP5FSTL1ANO6FCER1GTGFBICOL14A1MYOFHAUS8TPM1ARHGAP25MX1GCNT1IFIT3GALNT3MATN2CXCL16SERPINB8TNFRSF11APLSCR1TLR13ABRCD52FGL2NFKB2RTN4ITGA4ACOT9FLOT1IFIT2COL16A1ST8SIA4ALDH18A1CSRP1SORL1PPT1BGNMLKLNID1CDK14ADCY7HEXBPAK1IGFBP7PLEKHA1ANXA5TEAD1RGS2CERKSCD2SORBS1CARD10PLEKHO1SRGNUBA7ACVRL1MYO9BPIP4K2AABCC5RHOCSAT1RHOQRAB8BGLSHIP1FAR1CC2D2AMYADMATP8A1SP100ARMCX3ABHD2ITM2CPAMMAP4RGS19DENND1CCLCN5PRG4CRIP1APOBEC3FXYD5TMEM86AMCOLN2FCGR1PPFIBP1IKZF1RCN3SLC6A8NUDT4MYO1GGPR137BSLC17A4SEMA4DLRRC14BSAMD4PARVGST6GAL1MS4A6BMS4A6DMAGED2CPEB1SGK3COL5A2GPR35FAM129ATAGLN2FRMD4AZEB2UAP1L1DNAJC10EHD4ARHGEF2CORO2ATTC39AANXA3OASL2IQGAP1MVPTRIM30AFLNACTPS2RASA3SLC25A4TPM4TAGAPCHST11FAM124ASSC5DADAMTS2H2-AACPZABCC12H2-DMATMEM237RFTN1PRSS23MYO9AENC1PTPRENCAPG22010003K11RIKSLC35F2GRK3FILIP1LBDH1ARHGAP30THEMISAMZ1SELENONPLEKHM3WDFY4TCEAL8ZFP608SLFN5CLCA3A1FAM105APGM3RDH9GLIPR1GM5431TNFRSF19H2-EB1CD200R4CLIP2CD300LBSP140CSF2RB21810058I24RIKH2-AB1IFI204WIPF1SLFN1MS4A6CH2-DMB1AI662270ITPRIPL2SOWAHCKCTD12
Genes (209): ABCC12, ABCC5, ABHD2, ABR, ACE, ACOT9, ACVRL1, ADAMTS2, ADCY7, ALDH18A1, AMZ1, ANO6, ANXA3, ANXA5, APOA4, APOC2, APP, ARHGAP25, ARHGAP30, ARHGEF2, ARMCX3, ATP8A1, BDH1, BGN, CARD10, CC2D2A, CCDC3, CCL2, CCND1, CCR2, CD14, CD300LB, CD36, CD48, CD52, CDK14, CERK, CHST11, CLCN5, CLEC7A, CLIP2, COL14A1, COL16A1, COL1A1, COL1A2, COL3A1, COL4A1, COL4A2, COL5A2, COL6A3, CORO2A, CPEB1, CPZ, CRIP1, CSRP1, CTPS2, CTSS, CXCL10, CXCL16, CYGB, DEFB1, DENND1C, DNAJC10, DUSP5, EGR2, EHD4, ENC1, ENPP2, ENTPD1, F2R, FAM124A, FAR1, FBN1, FCER1G, FCGR1A, FGL2, FILIP1L, FLNA, FLOT1, FRMD4A, FSTL1, FXYD5, GALNT3, GCNT1, GLIPR1, GLS, GPR12, GPR137B, GPR35, GRK3, HAUS8, HEXB, HIP1, IFIT2, IFIT3, IGFBP7, IKZF1, IL1RN, INPP5D, IQGAP1, ITGA4, ITGAX, ITM2C, ITPRIPL2, KCTD12, KLF6, LRRC14B, LSP1, MAFF, MAGED2, MAP4, MATN2, MCOLN2, MLKL, MMP12, MVP, MX1, MYADM, MYO1G, MYO9A, MYO9B, MYOF, NCAPG2, NFKB2, NIBAN1, NID1, NR4A3, NUDT4, NUPR1, OTULINL, PAK1, PAM, PARVG, PGM3, PIK3CG, PIP4K2A, PLAU, PLEKHA1, PLEKHM3, PLEKHO1, PLSCR1, PPFIBP1, PPT1, PRG4, PRSS23, PTPRC, PTPRE, RAB8B, RASA3, RCN3, RFTN1, RGS19, RGS2, RHOC, RHOQ, RTN4, SAMD4A, SAT1, SCD5, SELENON, SEMA4D, SERPINB8, SERPINE1, SGK3, SLC17A4, SLC25A4, SLC35F2, SLC6A8, SLFN5, SMPD3, SORBS1, SORL1, SOWAHC, SP100, SP140, SRGN, SSC5D, ST6GAL1, ST8SIA4, STAP1, SYNJ2, TAGAP, TAGLN, TAGLN2, TBXAS1, TCEAL8, TEAD1, TGFBI, THBS1, THEMIS, TLR4, TMEM237, TMEM86A, TNC, TNFAIP3, TNFRSF11A, TNFRSF19, TPM1, TPM4, TREM2, TTC39A, UAP1L1, UBA7, UNC5B, VCAN, VIM, WDFY4, WIPF1, ZEB2
